Source: Rummagene, which extracts columns of genes from supplementary tables. Genes are given as human symbols even where the study used another organism, and not in the table's order.

Genes (28): AKT1, BRCA1, BRCA2, CBFB, CCND1, CDKN2A, ERBB2, FGFR1, GATA3, MAP2K4, MAP3K1, MCL1, MDM2, MYC, PAK1, PALB2, PIK3CA, PIK3R1, PPM1D, PTEN, RB1, RSF1, RUNX1, TP53, TRPS1, USP32, ZNF217, ZNF703
Column: 41586_2023_Article_6057.pdf-15-Unnamed_0

Paper: PMC10307628
